Paper: PMC12675513
Source: Rummagene, which extracts columns of genes from supplementary tables. Genes are given as human symbols even where the study used another organism, and not in the table's order.

Column: 41598_2025_Article_25557.nxml-Table_1-Unnamed_0; 41598_2025_Article_25557.nxml-Table_3-Key_target
Genes (17): HDAC1, PDPK1, PPARG, AHR, ESR1, AURKA, PTGS2, MMP3, APP, PIK3R1, CXCR4, HSP90AA1, HSPA8, IGF1R, SNCA, IGFBP3, CDK1

Column: 41598_2025_25557_MOESM1_ESM.docx-2-Gene
Genes (5): PIK3R1, HDAC1, MMP3, AURKA, GAPDH
